Source: Rummagene, which extracts columns of genes from supplementary tables. Genes are given as human symbols even where the study used another organism, and not in the table's order.

Genes (11): BMP5, CSTA, DYM, FOXK1, INHBB, KCNMB4, PLA2G4A, PTPRJ, SLITRK6, SNN, TXNL4B
Column: 1755-8794-2-39.nxml--Gene
Caption: siRNA compared to non-specific CVII siRNA control transfected cells. Of these, 164 oligonucleotides, representing 1**3**  List of 12 candidate genes putatively inactivated by nonsense mutation, including their chromosomal location, the cell line where it was identified and a short description of the genePLA2G4AINHBBCSTABMP5MMP6FOXK1PTPRJKCNMB4SLITRK6SNNTXNL4BDYM

Paper: PMC2709900
